Paper: PMC12088821
Gene lists read by software from the paper's tables and supplementary files (Rummagene). Names were converted to human gene symbols, whatever the organism studied; row order is not kept.

Column: mmc2.xlsx-Au_NPs_naked_-_Untreated-ENSEMBL; mmc2.xlsx-Au_NPs_naked_-_Untreated-SYMBOL; mmc2.xlsx-Au_NPs_Cas13d_-_Au_NPs_Naked-ENSEMBL; mmc2.xlsx-Au_NPs_Cas13d_-_Au_NPs_Naked-SYMBOL; mmc2.xlsx-Au_NPs_Cas13d_-_Untreated-ENSEMBL; and 7 more
Genes (164): ABCC11 ABHD6 ACAP2 ADAMTS5 ADGRL3 ALCAM ANAPC10 APOBEC4 ATG16L2 BAMBI BCAS2 BCHE BCL7B BTBD3 C5orf15 CA8 CABLES1 CACNA1A CAV3 CBLB CCDC85C CCDC90B CDC25C CES3 CFAP298 CHRM3 CNTNAP2 COX7C CPLX2 CRB1 CRELD1 CRLF3 CSF2RA CYP4V2 CYP51A1 CYRIA DCBLD2 DCN DCT DDAH1 DENND1A DLG4 DNAJC1 DPEP1 DPP10 DTNBP1 DTWD1 DUSP1 EDIL3 EFHC2 EIF3C EML1 EMP1 EPDR1 EPM2A ERVK3-1 ESCO1 ETV1 EXOC5 FEZ2 FLRT2 FZD1 G2E3 GARIN2 GPR63 GSN HACE1 HDAC9 HDDC2 HNRNPH3 HSD11B2 HUWE1 INHBE IPO8 IQSEC1 ITGAV KCNC2 KCND2 KCNE2 KDM2A LAD1 LDB2 LRRIQ3 LTBP2 MAB21L2 MACO1 MAPKAP1 MCU MED26 MED30 MEGF10 MEI1 MGAT5 MOK MRAP MSS51 MTMR12 MTR MYBL2 NEGR1 NFIB NRBP1 NUDCD3 OR13H1 PARD3 PCDH19 PLAG1 PNPO POLR3GL PPARGC1A PPIG PPP2R1B PROKR1 PSIP1 PTP4A1 PWWP2B PXDNL R3HDM1 RALBP1 RELN RERGL RNF223 RNF40 RORB RPF1 RRP7A SCRG1 SEL1L3 SEMA4F SESN3 SH3BP4 SLC2A14 SLC38A8 SLC43A3 SLC44A5 SLC71A2 SOX6 SPRED2 SPTLC2 SRPK2 STK33 SUPT3H TBC1D32 TBPL2 TBX15 TCF4 THOC1 TMCC1 TMEFF2 TMEM98 TRIM34 TTC34 TUBA1B UPK1A USP40 USP5 USP9X WDPCP XCL2 ZC3H12C ZNF557 ZNF846 ZNF93 ZPLD1
